Paper: PMC5844818
Gene lists read by software from the paper's tables and supplementary files (Rummagene). Names were converted to human gene symbols, whatever the organism studied; row order is not kept.

Column: v1.xml-Table_2-Unnamed_0
Genes (24): CTNNB1, PTEN, SMARCB1, GNAS, ERBB4, STK11, KIT, KRAS, SMO, RB1, TP53, RET, APC, MET, FGFR3, AKT1, ATM, FBXW7, ERBB2, NRAS, SMAD4, CDKN2A, KDR, PIK3CA
